Paper: PMC6769524
Gene lists read by software from the paper's tables and supplementary files (Rummagene). Names were converted to human gene symbols, whatever the organism studied; row order is not kept.

Column: cancers-11-01255.nxml--Gene_Symbol
Caption: Science, Basel, Switzerland. The 36B4 gene was used for normalization. Primers are listed in **Table 1**  Primers used in the RT-qPCR reactionsCATGCLCGPX2GPX3HMOX1iNOSNOX4NQO1NRF2SOD1SOD2SOD336B4
Genes (10): CAT, GCLC, GPX2, GPX3, HMOX1, NOX4, NQO1, SOD1, SOD2, SOD3
